Gene lists read by software from the paper's tables and supplementary files (Rummagene). Names were converted to human gene symbols, whatever the organism studied; row order is not kept.

Genes (9): SP6 SP7 SP8 SP2 SP9 SP5 SP3 SP4 SP1
Column: 41586_2022_4543_MOESM10_ESM.xlsx-2e-Unnamed_0

Paper: PMC8967716
